Gene lists read by software from the paper's tables and supplementary files (Rummagene). Names were converted to human gene symbols, whatever the organism studied; row order is not kept.

Genes (56): CDKN1B, EGF, SOS2, PTK2, KRAS, GSK3B, BRAF, FZD5, SOS1, ERBB4, PAK5, PIK3R1, RPS6KB1, ABL1, MAPK8, MAPK1, BBC3, STAT5B, PIK3CA, FRMD6, BMP5, NRG3, GAB1, PRKCA, NCK1, FZD4, LATS2, BMPR1A, RB1, EGFR, MT-ND2, PAK2, PAK3, NRAS, PIK3CB, GDF6, LIMD1, CSNK1E, ABL2, PIK3R3, CTNNA2, EREG, FZD7, FZD3, LLGL1, ELK1, PRKCB, ID2, LATS1, BTC, LEF1, CAMK2D, FZD1, AKT3, BMPR2, AXIN2
Column: ijmm-43-01-0127.nxml--Gene
Caption: which supported a negative regulatory role of hsa-miR-548c-3p on the ErbB and Hippo pathways (**Table III**)  Expression correlation of hsa-miR-548c-3p and its targeted genes in The Cancer Genome Atlas esophageal carcinoma cohortPIK3CAABL1PIK3R1AKT3TGFLG2FRMD6GAB1GDF6BTCND2SOS2ABL2STAT5BERBB4BLBLG4BMPR1APAK7LG1CAMK2DLEF1TNNA3PAK2PTK2FZD1NRG3LATS2RPS6KB1NCK1PRKCBFZD4LLGL1BMPR2GSK3BEGFRPRKCALATS1FZD7PAK3BRAFSOS1BLRKLBMP5EGFPIK3CBMAPK8RKLIMD1RB1FZD3PIK3R3KRASTNNB1NRASCDKN1BMAPK1EREGBBC3ELK1CSNK1EAXIN2FZD5ID2CTNNA2

Paper: PMC6257835
